Paper: PMC5216762
Source: Rummagene, which extracts columns of genes from supplementary tables. Genes are given as human symbols even where the study used another organism, and not in the table's order.

Column: oncotarget-07-45803-s002.docx-0-Gene_Symbol
Caption: regions and 56 were on differentially amplified regions in carcinoma samples (Figure 1B and **Supplementary Table S3**)
Genes (34): AAR2, ABHD3, AHCY, ANKRD12, ANLN, ATP11A, ATP2A3, ATP8B1, AURKA, BCAS1, BCL2, BRCA2, BZW2, C8orf33, CBX3, CCDC68, CDK5RAP1, CEP250, CKAP2, COL4A1, CPNE1, CTHRC1, DSCC1, DSN1, EIF3B, FIGNL1, GINS1, GPT, GTF3A, LOXL2, LSM5, MRM2, SACK1D, TMEM238L

Column: oncotarget-07-45803-s002.docx-1-Gene_Symbol
Caption: regions and 56 were on differentially amplified regions in carcinoma samples (Figure 1B and **Supplementary Table S3**)
Genes (32): LY6E, MOCS3, MRGBP, MYBL2, MZT1, NANP, NEDD4L, NELFCD, NFE2L3, PDRG1, PFDN4, PMAIP1, POLR1D, PROCR, RAE1, RBL1, RFC3, RILP, SKA3, SMOX, SULF1, TCFL5, TGDS, TGIF2, TOMM34, TOX, TP53RK, TPX2, TRIB3, TTI1, UBE2C, ZBTB7C
